Paper: PMC5495031
Gene lists read by software from the paper's tables and supplementary files (Rummagene). Names were converted to human gene symbols, whatever the organism studied; row order is not kept.

Column: DardourMCS001537.nxml--Gene_gene
Caption: a mean coverage of 146× was 52,625, of which 10 were homozygous exonic variants (**Table 1**)  Homozygous exonic variantsTHADAABCG5C12orf57DHX37SACSSPG20RPGRIP1CHD8SYNMWAS
Genes (10): SPART C12orf57 SYNM CHD8 RPGRIP1 DHX37 THADA ABCG5 WAS SACS
